Paper: PMC9772043
Gene lists read by software from the paper's tables and supplementary files (Rummagene). Names were converted to human gene symbols, whatever the organism studied; row order is not kept.

Column: v1.xml-Table_1-Unnamed_0; v1.xml-Table_2-Unnamed_0
Genes (10): AKR1A1, AKR1B1, AKR1B10, AKR1C1, AKR1C2, AKR1C3, AKR1C4, AKR1D1, AKR7A2, AKR7A3
